Paper: PMC10072044
Gene lists read by software from the paper's tables and supplementary files (Rummagene). Names were converted to human gene symbols, whatever the organism studied; row order is not kept.

Column: 12859_2023_Article_5247.nxml--Prob_ID
Caption: \usepackage{amsbsy} \usepackage{mathrsfs} \usepackage{upgreek} \setlength{\oddsidemargin}{-69pt} \begin{document}$$\alpha =0.9$$\end{document}α=0.9 were used as examples for our analysis. Table **5**  Statistical information of selected characteristics on ALL1 and Prostate datasets using the proposed method1110_atGNPDA1GLULTNFAIP838203_atCFDHPGDNTRK3
Genes (6): CFD, GLUL, GNPDA1, HPGD, NTRK3, TNFAIP8
